Paper: PMC5863367
Gene lists read by software from the paper's tables and supplementary files (Rummagene). Names were converted to human gene symbols, whatever the organism studied; row order is not kept.

Column: 12862_2018_1132_MOESM7_ESM.xlsx-data-HUMAN_GENE_NAME
Caption: We then performed functional analyses based on gene information available on NCBI (Additional file **7**)  Table S2. Functional annotation. (XLSX 76 kb)
Genes (344): TACR3 NCEH1 COMT ZNF638 NUDT12 PRRT4 CXCL12 SYNE2 AP4E1 ARHGEF3 MRTFB TMIGD1 EPS8L2 TCAF1 CD300A ARHGEF37 PLEKHN1 DST TRIM14 H3-3A FOSL1 ARRB1 PPP1R15B ICOSLG WSB1 PPP1R15A TSTD1 HDAC5 CDKN1C S100P MAN1C1 DUSP6 NLRC3 GDE1 VRTN TRIM66 MTFR2 AKAP12 SLC15A2 APOE SNX1 TRIM39 GALNT18 SRRM1 LRRN1 EEF1A1 RAB11FIP1 CEP83 ZMIZ2 FAT1 SNTG2 RNF216 FAM13A EIF1AD MAML3 MARCKS BMP15 RECQL ZNF644 MTFMT TMEM220 GOLGA7B AKAP7 ZNF414 TSHZ1 TECR CAMSAP1 DIP2A DRD2 CHRNA7 STMN1 FLCN GJC1 RPL5 MCF2 ATXN7 MYO7A PRLHR BIRC6 DDX56 ZAN F11 FLOT1 CLCN7 MINAR1 DHX34 TMEM248 LEO1 NETO1 CD48 EEF1D GIMAP7 ASIC2 SH3GL2 CEACAM3 A2M H2AC12 CD40 CD82 TACO1 SSC5D FRY PNPLA1 NR2F6 KLHL15 SCN1B PARS2 TEF OCM2 SLC39A6 STAT4 STEAP3 GLRX2 LY9 THAP2 PLEC FMNL1 PIK3R5 DYRK4 NMT2 TSC22D1 NECTIN4 RELA SH3GL1 MPRIP DRC4 AASDH RNF175 ANO6 LPAR6 TECTA F8A1 HERPUD1 NUDT19 CNPPD1 SYT1 RANBP2 H2BC21 SKA3 MTUS2 APOB ZDHHC15 DECR1 ST3GAL5 LENG9 PDC TBC1D24 LRRC8A GFM1 STC2 TRIM26 HIPK3 MAST1 GIMAP8 GOLGA6L6 NUMA1 LPIN2 P3H1 SMOC2 FBLN1 G2E3 RGMA CFAP210 PSMB8 UNC13C DNMT3A BAG5 COQ2 IRAG2 SYNE1 PSD3 KMT5A BAG2 PRPF8 OTUD1 POMT1 ZBED6 DHX32 STYX PER2 DDR2 PAXX BCL7A MLH3 TRPM1 TRIM7 ZNF497 PPIB ZNF260 PTPRM S100A1 TENM3 CLCN5 SALL4 MTHFD2 BTN3A2 UGT8 CENPE BAZ2A PLVAP MAGI1 ADAM17 AHR TSPAN13 KRT13 PPIP5K2 HHLA2 ERCC2 CDH12 GLTP THEM6 PHF21B TF LSM14A TGM1 C1QTNF3 ACTG1 ZNF438 HSD17B10 CASKIN2 APOL3 ENTPD2 HAPSTR1 JAG1 SYAP1 PRDX4 MOSMO GSTA4 CYP19A1 ATP1B1 MDN1 ADPRH PAIP2 TRIM21 UBR4 KRT8 RBP4 HEY1 FBLN2 ATP1A1 CABLES1 HSPA1A NUDT3 SPAG1 SPEG MUC5AC JMJD1C ABHD6 EIF5 PPIA TBCC GTF2H4 RBM46 NXPE3 ABCA12 B4GALNT1 CCND2 PLSCR5 BTN1A1 HS3ST3B1 NFXL1 VTCN1 FAM131A HCFC1 MTA1 ZNF525 TUBA1B PHPT1 OTC HIPK1 KLHDC8B ZNF239 SCMH1 SLC26A5 ATP10B ZKSCAN8 CACNG3 CSF1R BPI MASP2 AKAP9 DLL1 PADI2 HLA-F TRIM16 PLCB1 CD276 SH3RF2 DGKD ADGRB3 CD248 TMEM100 ZNF84 HMCN2 ITGA6 ADGRG4 ART5 KLHL28 MTFR1 ZNF485 TUBA1A FASN UGT1A1 FABP4 SOX1 SLC29A2 PTH1R TMEM79 ABCG2 MVB12B NLRP12 CYP11A1 PRKAG2 PPL SAMD3 MYH9 ABCA1 TGFBR2 CIART MYL1 ARHGAP39 MPL NCF1 SH3YL1 H1-3 STS ZP3 C1S ALDH5A1 TNRC6C PRUNE2 KRT18 TRIM35 NEFL DTHD1 EXOSC7 MUC2 TUBGCP3 OPLAH DERA SIRT7 RHOB WFDC3 SPTAN1

Column: 12862_2018_1132_MOESM7_ESM.xlsx-data-ENSEMBL_HUMAN_ID
Caption: We then performed functional analyses based on gene information available on NCBI (Additional file **7**)  Table S2. Functional annotation. (XLSX 76 kb)
Genes (344): FRY CEACAM3 ZNF239 PPIA SH3RF2 PNPLA1 TACO1 NCF1 ST3GAL5 FOSL1 SCN1B ZNF644 ZNF414 SMOC2 MUC5AC PPP1R15B CSF1R BIRC6 TSHZ1 ART5 POMT1 C1QTNF3 GIMAP7 ARHGEF37 PPP1R15A TEF MAN1C1 CASKIN2 PRDX4 PDC CD82 FAT1 PAIP2 CBX1 TMEM79 MCF2 BTN1A1 FLCN EPS8L2 ICOSLG SPEG AKAP9 ALDH5A1 MUC2 OPLAH TRIM35 PPL KRT18 PTH1R MOSMO TGFBR2 DHX34 DTHD1 KRT8 H1-3 PSMB8 ATXN7 NUDT12 ZNF260 HHLA2 TBC1D24 DRD2 CENPE MYH9 TF SH3YL1 GSTA4 THEM6 RNF216 SPTAN1 SNTG2 RBP4 HIPK3 DDX56 TRIM14 RPL5 CLCN7 SLC15A2 WSB1 DERA NECTIN4 ZAN MASP2 NR2F6 CFAP210 CEP83 VTCN1 EEF1D MRTFB PLVAP LRRN1 EXOSC7 GALNT18 ZNF84 ABHD6 H2AC12 BAG5 PPIB S100A1 PHF21B HIPK1 MYL1 COQ2 TGM1 TRIM16 TUBGCP3 F11 CABLES1 ZNF525 DDR2 FABP4 NFXL1 MAGI1 MTFR2 PROM1 ZNF638 MTHFD2 NEFL GJC1 SIRT7 PAXX ADAM17 CACNG3 UGT8 SAMD3 LENG9 TRIM21 G2E3 GDE1 HAPSTR1 TECTA CCND2 CD40 MYO7A ACTG1 LRRC8A GLTP DIP2A HMCN2 ASIC2 TRIM39 TNRC6C CNPPD1 TMEM220 TUBA1A VRTN PLEC TRIM26 TECR TACR3 CD248 PLEKHN1 ABCG2 HSPA1A SOX1 JMJD1C ZNF497 NUMA1 ZDHHC15 PLSCR5 H3-3A S100P SRRM1 PIK3R5 FBLN1 PRKAG2 H2BC21 TCAF1 PADI2 TUBA1B NMT2 B4GALNT1 SYAP1 STAT4 CD300A BPI A2M PRUNE2 MTFR1 UGT1A1 NXPE3 UNC13C ZKSCAN8 HSD17B10 ADGRB3 STC2 ABCA12 TBCC RELA TRPM1 AHR GTF2H4 RHOB NCEH1 DHX32 DECR1 SCMH1 SLC26A5 LPIN2 ATP10B SH3GL1 GLRX2 PLCB1 PHPT1 NUDT19 COMT TRIM7 CYP19A1 OTUD1 FASN CD48 ARHGAP39 FMNL1 ERCC2 WFDC3 SLC39A6 SYNE1 TRIM66 STS CXCL12 STYX KLHL28 RECQL NUDT3 MTUS2 GIMAP8 KRT13 ADGRG4 C1S MAST1 NLRC3 APOL3 GOLGA7B PARS2 STMN1 BAZ2A FAM131A GFM1 AP4E1 ZNF485 MARCKS BMP15 TENM3 MPL SYT1 KLHDC8B APOE PER2 ENTPD2 ABCA1 ZMIZ2 HERPUD1 DNMT3A FAM13A RGMA TMEM100 ADPRH LSM14A ZP3 BTN3A2 FBLN2 ARHGEF3 DLL1 ATP1B1 RBM46 KMT5A SALL4 APOB SLC29A2 DUSP6 P3H1 ACSL4 CD276 SKA3 PPIP5K2 HEY1 PRPF8 HLA-F SNX1 DST NETO1 AKAP12 LY9 BCL7A CHRNA7 PRRT4 CIART PSD3 EIF5 ITGA6 SH3GL2 MTFMT MLH3 MINAR1 STEAP3 HDAC5 TMEM248 TMIGD1 LPAR6 ZNF438 UBR4 LEO1 FLOT1 MVB12B PTPRM ATP1A1 RANBP2 DGKD CAMSAP1 ARRB1 DRC4 BAG2 ANO6 OTC OCM2 ZBED6 AKAP7 CDH12 TSC22D1 MDN1 SYNE2 EIF1AD HCFC1 TSTD1 CYP11A1 IRAG2 MPRIP EEF1A1 JAG1 CLCN5 MTA1 RAB11FIP1 THAP2 NLRP12 TSPAN13 SPAG1 KLHL15 SSC5D HS3ST3B1 DYRK4 PRLHR GOLGA6L6 MAML3 RNF175
